Paper: PMC11866514
Gene lists read by software from the paper's tables and supplementary files (Rummagene). Names were converted to human gene symbols, whatever the organism studied; row order is not kept.

Column: mmc1.pdf-7-Unnamed_0; mmc2.pdf-109-Unnamed_0
Genes (15): ATM BARD1 BRCA1 BRCA2 BRIP1 CDK12 CHEK1 CHEK2 FANCL PALB2 PPP2R2A RAD51B RAD51C RAD51D RAD54L
